Paper: PMC10308088
Source: Rummagene, which extracts columns of genes from supplementary tables. Genes are given as human symbols even where the study used another organism, and not in the table's order.

Column: mmc2.docx-0-gene
Caption: Multimedia component 2
Genes (20): YTHDC1, ALKBH3, WTAP, ALKBH5, ALKBH1, METTL14, ALKBH7, METTL3, ALKBH8, ALKBH2, YTHDF3, ALKBH6, ACTB, FTO, PRL, ALKBH4, YTHDF1, CORIN, YTHDF2, YTHDC2
